Paper: PMC9307664
Source: Rummagene, which extracts columns of genes from supplementary tables. Genes are given as human symbols even where the study used another organism, and not in the table's order.

Column: fonc-12-916251.nxml--Symbol
Caption: (2-ΔCT) were quantified after normalization to GAPDH, and the primers used are shown in **Table 1**  qRT-PCR primersGBP1P1TGFBIPLA2G2DCD11BNOS2CD206CD8AGAPDH
Genes (7): TGFBI CD8A GAPDH NOS2 PLA2G2D MRC1 ITGAM
